Source: Rummagene, which extracts columns of genes from supplementary tables. Genes are given as human symbols even where the study used another organism, and not in the table's order.

Genes (1845): A2M, A2ML1, ABCA1, ABCE1, ABI1, ABI2, ABL1, ABT1, ACAP2, ACBD3, ACE2, ACKR1, ACOT8, ACTB, ACTC1, ACTN1, ACTN4, ACY3, ADA, ADAM10, ADAR, ADARB1, AFF4, AGER, AGFG1, AGGF1, AGRN, AHCYL1, AHNAK, AHR, AHSA1, AICDA, AIFM1, AIFM2, AIM2, AIMP1, AIMP2, AIP, AKAP1, AKAP9, AKIP1, AKT1, ALB, ALCAM, ALDOA, ALDOB, ALYREF, AMBP, AMOTL1, ANAPC1, ANAPC2, ANG, ANKRD17, ANKRD50, ANP32A, ANP32B, ANXA1, ANXA2, ANXA5, ANXA6, AOC1, AP1B1, AP1M1, AP2A1, AP2B1, AP2M1, AP3B1, AP3D1, APC, APCS, APEX1, APLNR, APOA1, APOA2, APOB, APOBEC1, APOBEC3A, APOBEC3B, APOBEC3C, APOBEC3D, APOBEC3F, APOBEC3G, APOBEC3H, APOC1, APOH, APPBP2, AR, ARAP1, ARF1, ARF4, ARFGAP1, ARHGAP35, ARHGEF6, ARHGEF7, ARID3A, ASF1A, ASF1B, ASGR1, ATF1, ATF2, ATF3, ATF4, ATF6, ATF6B, ATF7, ATG3, ATG5, ATM, ATP1A1, ATP1B1, ATP6V0C, ATP6V0D1, ATP6V1E1, ATP6V1G1, ATP6V1H, ATRIP, ATRX, AURKB, AXL, B2M, BAD, BAG2, BAG3, BAK1, BANF1, BANP, BARD1, BATF, BAX, BBC3, BCAP31, BCKDK, BCL11B, BCL2, BCL2A1, BCL2L1, BCL2L11, BCL2L2-PABPN1, BCL6, BCLAF1, BECN1, BICD1, BID, BIK, BIN1, BIRC3, BIRC7, BMAL1, BMI1, BMX, BNIP3, BNIP3L, BRAP, BRCA1, BRD3, BRD4, BST2, BTK, BTRC, BUB1, BUB1B, BUB3, C1QA, C1QB, C1QBP, C1QC, C1R, C1S, C3, C4BPA, C9, CAD, CALCOCO2, CALD1, CALM1, CALM2, CALR, CAMLG, CAMP, CAND1, CANX, CAPN1, CAPRIN1, CARM1, CASK, CASP1, CASP10, CASP2, CASP3, CASP5, CASP6, CASP7, CASP8, CASP9, CAV1, CAV2, CAVIN1, CBL, CBX5, CCDC85B, CCDC86, CCDC88C, CCL1, CCL11, CCL17, CCL19, CCL2, CCL20, CCL21, CCL25, CCL26, CCL28, CCNA1, CCNA2, CCNB1, CCND1, CCND2, CCND3, CCNE1, CCNE2, CCNH, CCNK, CCNO, CCNT1, CCNT2, CCR1, CCR10, CCR2, CCR3, CCR4, CCR5, CCR6, CCR7, CCR8, CCT3, CCT5, CD14, CD163, CD1A, CD1B, CD1C, CD1D, CD200R1, CD207, CD209, CD247, CD28, CD2BP2, CD36, CD4, CD44, CD46, CD55, CD59, CD63, CD74, CD80, CD81, CD82, CD86, CD9, CD93, CDC20, CDC25A, CDC25C, CDC27, CDC34, CDC37, CDC40, CDC42, CDC6, CDH1, CDK1, CDK13, CDK16, CDK2, CDK3, CDK4, CDK5, CDK5RAP3, CDK6, CDK7, CDK8, CDK9, CDKN1A, CDKN1B, CDKN2B, CDR2, CEACAM1, CEACAM6, CEBPA, CEBPB, CEBPG, CEBPZ, CEL, CENPB, CENPU, CEP55, CEP85, CES1, CFH, CFLAR, CFP, CGAS, CHAF1A, CHD1, CHD3, CHD4, CHD6, CHEK1, CHEK2, CHMP4B, CHRNA5, CHUK, CIDEB, CIITA, CINP, CIRSR, CITED1, CKB, CLDN1, CLDN9, CLEC2B, CLEC4A, CLEC4G, CLEC4M, CLEC6A, CLOCK, CLSPN, CLU, CMKLR1, CMKLR2, CNBP, CNP, COP1, COPA, COPB2, COPS2, COPS3, COPS4, COPS5, COPS6, CPD, CPEB1, CPSF3, CPSF4, CPSF6, CR1, CR2, CRABP1, CREB1, CREB3, CREBBP, CREBL2, CREBZF, CREM, CRK, CRKL, CRTC1, CRTC2, CRTC3, CRYAB, CSF1, CSF1R, CSK, CSNK1A1, CSNK2A1, CSNK2A2, CST3, CSTA, CSTB, CSTF2, CSTF2T, CTBP1, CTBP2, CTCF, CTDP1, CTNNB1, CTSG, CTSS, CUL1, CUL2, CUL3, CUL4A, CUL5, CUL7, CUX1, CX3CL1, CX3CR1, CXADR, CXCL13, CXCL3, CXCL8, CXCR1, CXCR2, CXCR4, CXCR6, CYLD, DAB2, DAG1, DAPK3, DARS1, DAXX, DAZ1, DBNL, DCAF1, DCLRE1C, DCTN3, DCUN1D4, DDB1, DDB2, DDIT3, DDX1, DDX11, DDX17, DDX19B, DDX20, DDX21, DDX24, DDX39A, DDX3X, DDX41, DDX42, DDX47, DDX5, DDX54, DDX56, DDX6, DDX60, DEFA1, DEFA3, DEFA4, DEFA5, DEFA6, DEFB4A, DEK, DERL1, DES, DGAT1, DHX15, DHX29, DHX33, DHX36, DHX58, DHX9, DICER1, DLG1, DLG4, DLGAP5, DMBT1, DMD, DNAJA1, DNAJA3, DNAJB1, DNAJB11, DNAJB13, DNAJB6, DNAJC10, DNAJC14, DNMT1, DNMT3A, DNMT3B, DOCK2, DOCK5, DPP4, DRC4, DROSHA, DSG2, DST, DUSP6, DUT, DYNLL1, DYNLT1, DYNLT3, DYRK1A, DYRK1B, DZIP3, E2F1, E2F2, E2F3, E2F4, E2F5, E2F6, E4F1, EBF1, EBNA1BP2, ECHS1, ECSIT, EDC3, EDEM1, EED, EEF1A1, EEF1D, EEF1G, EEF2, EFEMP1, EFNA2, EFNB2, EFNB3, EGFR, EGLN1, EGR1, EGR2, EGR3, EHD4, EID1, EIF1, EIF2A, EIF2AK2, EIF2AK3, EIF2AK4, EIF2B3, EIF3A, EIF3B, EIF3C, EIF3D, EIF3E, EIF3F, EIF3H, EIF3L, EIF3M, EIF4A1, EIF4A2, EIF4B, EIF4E, EIF4ENIF1, EIF4G1, EIF4G2, EIF4H, EIF5A, EIF5B, ELANE, ELAVL1, ELK1, ELMO1, ELOC, EMD, ENC1, ENDOG, ENO1, EP300, EP400, EPHA2, EPHA4, EPHA5, EPHA7, EPHB1, EPHB2, EPHB4, EPN1, EPOR, EPRS1, EPS8, EPX, ERAP1, ERBB2, ERC1, ERCC2, ERCC3, EREG, ERLIN1, ERP29, ESR1, ESRRA, ETF1, ETS1, ETS2, ETV4, EWSR1, EXOC4, EXT1, EZH2, EZR, F10, F11R, F7, F9, FADD, FAM111A, FANCD2, FANCG, FANCI, FAP, FAS, FASN, FBL, FBLN1, FBP1, FBP2, FBXL2, FBXL20, FBXO2, FBXO3, FBXW11, FBXW7, FCGR2A, FCGRT, FCN1, FCN2, FCN3, FCRL5, FDPS, FEN1, FEZ1, FGB, FGD4, FGFR1, FGG, FHL1, FHL2, FHL3, FHOD1, FIP1L1, FKBP1A, FKBP1B, FKBP4, FKBP5, FLVCR1, FLVCR2, FN1, FOS, FOSB, FOXA1, FOXA2, FOXA3, FOXK1, FOXM1, FOXO1, FOXO3, FTL, FUBP1, FURIN, FUS, FUT3, FYN, FYTTD1, G3BP1, G3BP2, GAA, GAB1, GABARAP, GABPA, GABPB1, GADD45A, GADD45GIP1, GALNT1, GALNT3, GAPDH, GARS1, GAS6, GATA1, GATA2, GATA3, GBF1, GBP1, GBP2, GBP7, GEMIN2, GEMIN5, GFAP, GIPC1, GLI1, GLI2, GLMN, GLRX, GLUL, GNAO1, GNB2, GNB5, GOLGA1, GOLGA2, GOPC, GOT1, GPC5, GPM6B, GPR15, GPS2, GPX8, GRB2, GRN, GSK3A, GSK3B, GSN, GSS, GSTP1, GTF2A1, GTF2A2, GTF2B, GTF2E1, GTF2E2, GTF2F1, GTF2F2, GTF2H1, GTF2H2, GTF2H3, GYPA, GZMB, GZMH, GZMM, H1-0, H2BC26, HACD3, HAP1, HARS2, HAVCR1, HAVCR2, HAX1, HBA1, HCFC1, HCFC2, HCK, HCLS1, HDAC1, HDAC2, HDAC3, HDAC4, HDAC5, HDAC6, HDAC7, HDAC9, HERC2, HEXIM1, HEY1, HIF1A, HINFP, HIPK2, HIVEP1, HIVEP2, HIVEP3, HLTF, HMG20A, HMGA1, HMGB1, HMGB2, HNF1A, HNRNPA1, HNRNPA2B1, HNRNPAB, HNRNPC, HNRNPH1, HNRNPH2, HNRNPK, HNRNPM, HNRNPU, HNRNPUL1, HPN, HPX, HRK, HSF1, HSP90AA1, HSP90AB1, HSPA1B, HSPA4, HSPA5, HSPA8, HSPA9, HSPB1, HSPBP1, HSPD1, HSPG2, HTATIP2, HTATSF1, HTR2A, HTRA1, HYAL2, HYOU1, IARS1, ICAM1, ICAM3, ID1, IDE, IFI16, IFI35, IFI44, IFIH1, IFIT1, IFNAR2, IFNG, IFT57, IGF2BP1, IGFBP3, IKBKB, IKZF1, IL10RA, IL18, IL18R1, IL1B, IL1RAP, IL6ST, ILF2, ILF3, INA, ING4, ING5, INSM1, IPO4, IPO5, IPO7, IQGAP1, IRAK2, IRF1, IRF2, IRF3, IRF4, IRF5, IRF7, IRF9, IRGM, IRS1, IRS4, ISG15, ISG20, ITCH, ITGA1, ITGA2, ITGA3, ITGA4, ITGAL, ITGAM, ITGAV, ITGB1, ITGB2, ITGB3, ITGB4, ITGB5, ITGB6, ITGB8, ITK, ITPR1, ITSN1, ITSN2, IVNS1ABP, JAK1, JAK2, JAK3, JDP2, JPH4, JUN, JUNB, JUND, KARS1, KAT2A, KAT2B, KAT5, KBTBD4, KCNH3, KCNK3, KCTD5, KDM1A, KDM3A, KDM6B, KDR, KEAP1, KHDRBS1, KHSRP, KIF13A, KIF1A, KIF20A, KIF22, KIF2C, KIF3A, KIF4A, KIF5B, KIN, KLC1, KLC2, KLC4, KLF10, KLF15, KLF9, KLK12, KLK5, KLRK1, KPNA1, KPNA2, KPNA3, KPNA4, KPNA5, KPNA6, KPNA7, KPNB1, KRT18, KRT4, KRT7, LAMA1, LAMB3, LAMP1, LAMP2, LAMP3, LAMTOR5, LARP7, LATS1, LATS2, LCK, LCP1, LCP2, LDLR, LEF1, LGALS1, LGALS3, LGALS9, LMAN1, LMBRD1, LMNA, LMNB1, LNX1, LPL, LPO, LRP1, LRPPRC, LRRFIP1, LSM14A, LTAP1, LTBR, LTF, LY75, LY96, LYN, LYZ, M6PR, MACROH2A1, MAD1L1, MAD2L2, MAFB, MAFG, MAG, MAGI1, MAGI2, MAGI3, MAGOH, MAML1, MAN1B1, MAN2B1, MAP1B, MAP2, MAP2K4, MAP2K7, MAP3K1, MAP3K11, MAP3K5, MAP4, MAPK1, MAPK12, MAPK3, MAPK8IP1, MAPKAPK2, MAPKAPK3, MAPRE3, MARCO, MAST1, MAST2, MATR3, MAVS, MAX, MBD2, MBTPS1, MCL1, MCM2, MCM3, MCM3AP, MCM4, MCM5, MCM7, MCRS1, MDFI, MDFIC, MDM2, MDM4, MECP2, MED14, MED15, MED21, MED23, MED25, MED26, MED28, MED8, MEF2D, MEIS2, MFGE8, MKRN1, MLH1, MMP1, MNAT1, MNDA, MOAP1, MOB1A, MOB4, MORC3, MOV10, MPDZ, MPO, MPP2, MRE11, MRFAP1L1, MRPS23, MSH2, MSH3, MSH6, MSN, MSR1, MST1R, MSX2, MT2A, MTA1, MTA2, MTDH, MUC4, MUC5B, MUC7, MVP, MX1, MX2, MYB, MYBL2, MYC, MYCBP2, MYCN, MYD88, NAA10, NACA, NAP1L1, NAP1L2, NBN, NBR1, NCAM1, NCBP1, NCK1, NCKIPSD, NCOA1, NCOA2, NCOA3, NCOA6, NCOA7, NCR2, NDN, NDRG1, NDRG2, NDUFA13, NECTIN1, NECTIN2, NECTIN4, NEDD4, NEDD9, NEFM, NEURL4, NFAT5, NFATC1, NFATC2, NFATC3, NFIA, NFIB, NFIC, NFIL3, NFIX, NFKB1, NFKB2, NFKBIA, NFKBIB, NFX1, NFYB, NGFR, NKRF, NLRC5, NLRP1, NLRP3, NLRX1, NME2, NMI, NMT1, NMT2, NOD2, NOLC1, NONO, NOP53, NOP56, NOTCH1, NOTCH3, NPC1, NPC1L1, NPM1, NR1H3, NR1H4, NR1I2, NR2C1, NR2C2, NR2F1, NR3C1, NR4A1, NR5A2, NR6A1, NRBP1, NRF1, NRP1, NT5C, NUCKS1, NUCLEOLIN, NUMA1, NUP153, NUP205, NUP214, NUP42, NUP54, NUP62, NUP98, NXF1, NXT1, OAS1, OAS2, OAS3, OCLN, ODC1, OGT, OPTN, ORC1, ORC2, ORC4, OSBP, P2RX5, PA2G4, PAAF1, PABPC1, PACS1, PACS2, PAF1, PAK1, PAK2, PAK3, PALS1, PAN3, PARD3, PARN, PARP1, PARP4, PATJ, PATZ1, PAX5, PBX1, PC, PCBP1, PCBP2, PCDH1, PCM1, PCMT1, PCNA, PCNX4, PCSK5, PCSK7, PDCD4, PDCD6IP, PDGFRA, PDGFRB, PDIA3, PDIA4, PDK2, PDLIM2, PDLIM4, PDPK1, PDX1, PDZD8, PEBP1, PF4, PFDN2, PFDN5, PFN1, PGR, PHB1, PHB2, PHF13, PHKA1, PHKA2, PHKB, PI3, PI4KA, PIAS1, PIAS2, PIAS4, PICK1, PIK3C3, PIK3CB, PIK3R1, PIK3R2, PILRA, PIM3, PIN1, PITX1, PKM, PKN1, PKN2, PKNOX1, PLA2G4C, PLAGL1, PLAT, PLCG1, PLCG2, PLG, PLIN3, PLK1, PLP1, PLP2, PLS1, PLS3, PLSCR1, PLSCR4, PLXNC1, PMAIP1, PML, PMS2, POLA1, POLD1, POLR2A, POLR2E, POLR2J, POMP, POU2AF1, POU2F1, POU2F2, POU2F3, POU3F1, POU3F2, POU4F1, POU4F2, PPARA, PPARG, PPARGC1A, PPBP, PPIA, PPIB, PPIC, PPIE, PPIG, PPIH, PPIL2, PPM1A, PPM1D, PPP1CA, PPP1CC, PPP1R13L, PPP1R15A, PPP2CA, PPP2R1A, PPP2R1B, PPP2R2A, PPP3CC, PPP6C, PPP6R3, PRDX1, PRKACA, PRKAR2A, PRKAR2B, PRKCA, PRKCE, PRKCH, PRKCQ, PRKRA, PRKX, PRLR, PRMT1, PRMT5, PRMT6, PRNP, PROX1, PRP4K, PRPF4, PRPF8, PSIP1, PSMA3, PSMA4, PSMA7, PSMB10, PSMB2, PSMB4, PSMB5, PSMB6, PSMB8, PSMC1, PSMC3, PSMC5, PSMC6, PSMD2, PSMD4, PSME3, PSTPIP1, PTBP2, PTGS2, PTK2, PTMA, PTPA, PTPN11, PTPN13, PTPN2, PTPN23, PTPN3, PTPN4, PTPN6, PTPRC, PTX3, PURA, PVR, PXN, PYCARD, PYGO2, PYHIN1, PYM1, QARS1, RAB11A, RAB11FIP4, RAB18, RAB27A, RAB5A, RAB6A, RAB7A, RABAC1, RAC1, RACGAP1, RACK1, RAD1, RAD18, RAD21, RAD23A, RAD50, RAD51, RAD52, RAE1, RAF1, RAG2, RAN, RANBP2, RANBP9, RARA, RARB, RASA1, RASA2, RASAL2, RB1, RBBP8, RBL1, RBL2, RBM12B, RBM15, RBM3, RBP4, RBPJ, RBX1, RCC1, RCHY1, RCN1, RCN2, RCOR1, RDX, RECQL, REL, RELA, RELB, REPS2, REST, RFC1, RFPL3, RFX1, RFX3, RGS16, RHOA, RIGI, RILPL2, RIMS2, RIPK1, RIPK2, RIPK3, RMDN3, RNASE2, RNASE3, RNASEL, RNF10, RNF125, RNF20, RNF216, RNF31, RNF4, RNF8, RNGTT, RPA1, RPA2, RPL11, RPL12, RPL17, RPL18, RPL18A, RPL24, RPL4, RPL6, RPN1, RPN2, RPP14, RPS10, RPS13, RPS14, RPS16, RPS19, RPS23, RPS25, RPS27, RPS3, RPS3A, RPS5, RPS6, RPS6KA1, RPS6KA3, RPS8, RPSA, RRM1, RSF1, RTN1, RTN3, RTN4R, RTRAF, RUFY3, RUNX1, RUVBL2, RXRA, S100A10, S100A12, S100A8, S100A9, SAA1, SAE1, SALL2, SAMD9, SAMHD1, SAP18, SAP30, SARNP, SART3, SATB1, SCARB1, SCARB2, SCARF1, SCRIB, SCYL2, SDC1, SDC2, SDC3, SDC4, SDCBP, SEC13, SEC24C, SEC61A1, SELPLG, SENP1, SENP2, SENP3, SEPTIN6, SERPINA3, SERPINB1, SERPINC1, SERPINF1, SERPINF2, SERPING1, SERTAD1, SET, SETD1A, SETD7, SETDB1, SETDB2, SF3B2, SFPQ, SFTPA1, SFTPD, SGTA, SH3GL1, SH3KBP1, SH3RF3, SHB, SHC1, SHCBP1, SIAH1, SIGLEC1, SIGLEC7, SIN3A, SIN3B, SIPA1L1, SIRT1, SIVA1, SKP1, SKP2, SLAMF1, SLC10A1, SLC19A2, SLC1A4, SLC1A5, SLC20A1, SLC20A2, SLC25A5, SLC30A1, SLC31A1, SLC35F2, SLC3A2, SLC5A3, SLC7A1, SLPI, SLX4, SMAD1, SMAD2, SMAD3, SMAD4, SMARCA2, SMARCA4, SMARCA5, SMARCB1, SMARCC1, SMARCE1, SMC2, SMC3, SMCP, SMPD1, SMU1, SMUG1, SMURF2, SMYD3, SNAP29, SNAPIN, SND1, SNF8, SNRNP200, SNRNP70, SNRPA, SNRPD1, SNRPE, SNRPF, SNTB1, SNW1, SNX17, SNX9, SOCS1, SON, SORBS2, SP1, SP100, SP110, SPACA9, SPCS1, SPDEF, SPEN, SPHK1, SPINT2, SPN, SPPL2A, SPPL3, SPRY1, SQSTM1, SRC, SRCAP, SRF, SRI, SRP72, SRPK1, SRPK2, SRRM2, SRSF1, SRSF2, SRSF3, SRSF4, SRSF5, SRSF6, SRSF7, SRSF9, SSB, SSRP1, ST14, STAT1, STAT2, STAT3, STAT5A, STAT6, STAU1, STAU2, STING1, STIP1, STK38, STK38L, STMN1, STRN, SUB1, SUMO1, SUMO2, SUMO3, SUN2, SUPT5H, SUPT6H, SUV39H1, SUZ12, SYK, SYNCRIP, SYTL1, TAB1, TAB2, TAB3, TACC2, TACC3, TADA3, TAF1, TAF11, TAF12, TAF1C, TAF2, TAF4, TAF6, TAF7, TAFAZZIN, TAL1, TANK, TAOK3, TAP2, TAPBP, TARBP1, TARBP2, TARDBP, TAX1BP1, TAX1BP3, TBC1D20, TBK1, TBL1XR1, TBP, TBX2, TBX3, TCERG1, TCF12, TCF4, TCF7L2, TDG, TDP2, TEAD1, TERF1, TERF2, TERF2IP, TET2, TFAP2A, TFAP2C, TFCP2, TFDP1, TFDP2, TFRC, TGFB1I1, TGFBR1, TGFBR3, TGM2, TGM3, TGOLN2, TGS1, THBS1, THOC5, THRA, TIA1, TIAL1, TICAM1, TICAM2, TIMD4, TIMELESS, TINAGL1, TIPIN, TIRAP, TJP1, TJP2, TLE2, TLN1, TLN2, TLR10, TLR2, TLR3, TLR4, TLR7, TLR8, TLR9, TM4SF1, TMED7, TMEM129, TMEM140, TMEM250, TMF1, TMPRSS11A, TMPRSS13, TMPRSS2, TMPRSS4, TNC, TNFAIP3, TNFRSF10A, TNFRSF14, TNFRSF1A, TNIK, TNIP1, TNKS, TNKS2, TNNI2, TNPO1, TNPO3, TOMM40, TOP1, TOPBP1, TOPORS, TP53, TP53BP1, TP53BP2, TP63, TP73, TPD52, TPST2, TRADD, TRAF1, TRAF2, TRAF3, TRAF5, TRAF6, TRAPPC8, TREX1, TRIM22, TRIM23, TRIM24, TRIM25, TRIM28, TRIM33, TRIM34, TRIM5, TRIM6, TRRAP, TSC1, TSC2, TSC22D3, TSFM, TSG101, TSLIG1, TSN, TSPAN7, TSPOAP1, TTC7B, TUBA3C, TUFM, TXLNA, TXNDC11, TXNRD1, TYK2, TYRO3, UBB, UBC, UBE2D1, UBE2E1, UBE2I, UBE2L6, UBE2N, UBE3A, UBN1, UBP1, UBQLN1, UBQLN4, UBR4, UBR5, UBTF, UCK2, UCKL1, UHRF2, ULBP1, ULBP2, ULBP3, UNG, USF1, USF2, USP10, USP11, USP15, USP19, USP20, USP37, USP7, UXT, VAC14, VAMP3, VAPA, VAPB, VAV1, VAV2, VBP1, VCL, VCP, VCPIP1, VDAC1, VDAC3, VDR, VIM, VLDLR, VPS28, VPS35, VPS39, VRK2, WAPL, WDR48, WDR5, WEE1, WRN, WWP1, WWP2, WWTR1, XCL1, XCR1, XPA, XPC, XPO1, XPO5, XPR1, XRCC1, XRCC4, XRCC5, XRCC6, XRN1, YBX1, YES1, YWHAB, YWHAE, YWHAG, YWHAQ, YWHAZ, YY1, ZAP70, ZBED1, ZBP1, ZBTB17, ZBTB43, ZBTB7A, ZC3H12A, ZC3H18, ZC3HAV1, ZCCHC17, ZCRB1, ZEB1, ZEB2, ZER1, ZFP36, ZMYND11, ZNF148, ZNF175, ZNF251, ZNF282, ZNF350, ZNF395, ZNF426, ZNF639, ZNF74, ZYX
Column: rstb20190575supp1.xlsx-S1-LT-VIPs-Ensembl_Gene_ID
Caption: Table S1. Description of VIPs

Genes (93): ABAT, ABHD12, ANKRD13A, ATP2A2, ATP5MK, ATXN2, BSG, CARD10, CCT6A, CDC50A, CDCP1, COXFA4, CSPG4, CSPP1, CSRP2, DDOST, DFFA, DNAJC1, EFCAB5, ENG, ERGIC1, ESYT2, FUBP3, GJA1, GLIPR1, GLIPR2, GNB1, GNG2, HSD17B4, HSPB6, IGF2BP2, IGF2BP3, IGF2R, IKBIP, IMMT, LAMTOR1, LARP4, LOX, MAGED1, MBOAT7, MCRIP1, MLEC, MMP14, MOGS, MPZL1, MTCH2, MXRA8, MYOF, NCEH1, NHERF2, NPTN, PBXIP1, PGRMC1, PGRMC2, PIP4P2, PPM1B, PRAF2, PREB, PRKAR1A, PTK7, PTTG1IP, RAB34, RAB5C, RAP1A, RBMS1, RBMS2, RBPMS, RDH14, RFTN1, RP2, RTN4, S100A6, SACM1L, SCAMP4, SDHA, SEC22B, SEC61B, SLC2A1, SORT1, SPNS1, SQOR, SRPRA, SRPRB, STIM1, STT3A, TMEM165, TMEM43, TMPO, TMX3, TPP1, TRPV2, UPF1, VKORC1
Column: rstb20190575supp1.xlsx-S1-HT-VIPs-ADV
Caption: Table S1. Description of VIPs

Genes (41): ABHD17A, ADISSP, ANPEP, ARL4D, BAP1, BRF1, BZW2, CHMP2B, DCTN2, DEDD2, FAHD1, HOXC6, ISLR, LAS1L, MACROH2A2, MARK2, MARK3, MIF4GD, MKRN2, MKRN3, N4BP2L2, NAE1, NCOA5, NMB, NPHP3, OCIAD2, PLEKHO1, POLR2B, PSMA2, RCAN3, RNF128, RPS20, RSRP1, RYBP, SLC46A3, SMOC1, SNAP47, TBCB, TPSAB1, VKORC1, ZNF410
Column: rstb20190575supp1.xlsx-S1-HT-VIPs-Coronaviruses
Caption: Table S1. Description of VIPs

Genes (58): ABCD3, ARHGEF2, ATAD3A, ATP2A2, BIRC2, BRAT1, CCAR2, CIP2A, COPG2, COQ8A, CTNND1, CYTIP, DNAAF5, DPM1, DYNC1H1, EARS2, ECPAS, ERLIN2, FAF2, FLNA, FMR1, HEATR1, KNTC1, MAGED2, MAPRE2, MMS19, MTOR, NCAPG2, NCLN, NEFH, NF1, NOC4L, PHGDH, PSME3IP1, PTBP1, RNF213, RPS27A, SERPINH1, SFXN1, SLC25A11, SLC25A13, SLC25A22, SLC25A3, SLC25A6, SLIRP, SPTLC1, SURF4, TECR, TELO2, TIMM50, TUBA1C, TUBB, USP9X, USP9Y, XPO7, XPOT, ZNF394, ZW10
Column: rstb20190575supp1.xlsx-S1-HT-VIPs-DENV
Caption: Table S1. Description of VIPs

Genes (61): ATP2A2, ATXN2L, BAZ1B, BLOC1S1, BORCS7, BSG, CCAR2, CCT7, CGGBP1, COX5B, EDC4, EEF1A2, GART, H2AC20, H2AC25, H2AJ, H2BC13, H2BC15, H2BC18, H2BC21, H3-3A, H3-4, H3-5, H3C15, HNRNPA1L2, HNRNPF, HNRNPH3, HNRNPL, KLHL7, MIB2, MYO5A, MYO5C, NEFH, PGRMC1, PHGDH, PIP, POM121, PPAN, PRKDC, RAB11B, RBBP4, RPL22, RPLP0, RPLP1, RPS17, RPS20, RPS27L, SLC25A3, SMARCC2, SPOP, SPTLC1, SSR3, SSR4, TCP1, TMED10, TUBA1A, TUBA1C, UQCRH, USP9X, VDAC2, YME1L1
Column: rstb20190575supp1.xlsx-S1-HT-VIPs-EBOV
Caption: Table S1. Description of VIPs

Genes (588): ABCA13, ABCC1, ABCD1, ABHD12, ABLIM3, ACOT9, ACSL3, ACTG1, ADAM9, ADCY6, ADCY9, ADNP, ADRM1, AKAP11, AKAP12, AKAP8L, ALG1, ALG5, ANK3, ANKRD13A, ANKRD40, APMAP, ARAF, ARHGAP1, ARHGDIA, ARL1, ASPH, ATAD3A, ATP11C, ATP13A3, ATP2A2, ATP2B4, ATP2C1, ATP5F1A, ATP5F1C, ATP5MG, ATP5MK, ATP5PD, ATP5PF, ATP5PO, ATXN2, BABAM1, BACE2, BAG5, BDKRB2, BICC1, BNIP1, BSG, BTF3, C1QTNF2, C5orf15, CAMK2D, CAPN2, CAPZB, CAVIN3, CBLIF, CBS, CCAR2, CCT6A, CCT6B, CD248, CDC50A, CDCP1, CDIPT, CDKAL1, CDKN2A, CDS2, CEPT1, CGRRF1, CHCHD3, CHCHD4, CHP1, CHPF, CHPF2, CHRM2, CKAP5, CLCN7, CLPTM1, CLPX, CLTC, CLUH, CNN1, CNN2, CNOT1, CNOT12, CNTNAP1, COA7, COL6A1, COL6A2, COL6A3, COMT, COPB1, COPE, COX20, COXFA4, CPT1A, CRIM1, CRIP2, CRYBG3, CSE1L, CSPG4, CSRP2, CTNNA1, CTNND1, CTPS1, CTSB, CUBN, CYB5R3, CYBRD1, DDOST, DDR2, DHCR24, DHRS7, DIPK1A, DNAH1, DNAJB12, DNAJB2, DNAJB4, DNAJB5, DNAJC13, DNAJC16, DNAJC7, DOCK11, DOCK9, DPM1, DPM2, DPP7, DPY19L1, DYNC1H1, ECE1, EEF1B2, EFEMP2, EFNB1, EHD2, EHMT1, EI24, EMP1, ENG, ENPP1, ERGIC1, ERGIC3, ERLIN2, ESYT1, ESYT2, EVA1A, EVA1B, F2R, FA2H, FAF2, FARP1, FARSA, FAT1, FILIP1L, FKBP15, FKBP9, FNDC3B, FOXF1, FTH1, FZD6, GALNT5, GCN1, GET4, GFPT1, GGCX, GGT7, GJA1, GLG1, GLIPR1, GLIPR2, GLUD1, GNG2, GNPTAB, GNPTG, GNS, GPAT4, GPD2, GREM1, GRPEL1, H1-10, H1-3, H2BC18, HCCS, HDGFL2, HDLBP, HM13, HMGA2, HMOX2, HNRNPA0, HNRNPCL1, HNRNPD, HNRNPR, HP1BP3, HPS6, HSDL1, HSPB8, HTT, ICMT, IDH3A, IDH3B, IFITM1, IFNGR1, IGF2BP2, IGF2BP3, IGF2R, IGFBP4, IKBIP, IMMT, INF2, IPO9, IQGAP2, ITFG1, ITIH3, ITM2C, ITPRID2, IWS1, JCAD, KANK2, KCNH6, KCTD12, KDSR, KIDINS220, KIF1B, KIRREL1, LAMA3, LAMC1, LAMTOR1, LAPTM4A, LAYN, LDHA, LDHB, LEMD3, LGALS3BP, LIFR, LLGL1, LMO7, LMOD1, LOX, LPP, LRP10, LRP12, LRTM3, MAGED1, MAGED2, MALL, MAP2K3, MAP3K20, MAP7D1, MARCKSL1, MARS1, MBOAT7, MGARP, MGST1, MICAL2, MICOS13, MLF2, MMP14, MNMIP1, MON2, MPZL1, MRC2, MRGPRF, MRPS22, MTCH2, MTCL1, MTHFD1L, MXRA8, MYH2, MYLK, MYO9B, MYOF, NAGK, NAV1, NCEH1, NCKAP5L, NDE1, NDEL1, NDFIP1, NEDD4L, NIPSNAP1, NIPSNAP2, NISCH, NME1-NME2, NME3, NOTCH2, NPC2, NPEPPS, NUP93, OBI1, OCIAD1, OSMR, OSTC, OSTM1, P3H1, P4HA1, P4HA2, P4HA3, P4HB, PALLD, PALM, PBXIP1, PCCA, PCCB, PCOLCE, PDLIM5, PDLIM7, PEX14, PEX19, PFDN1, PFKL, PFKP, PFN2, PGRMC1, PGRMC2, PHLDB2, PI4K2A, PIGT, PIKFYVE, PIP4P1, PIP4P2, PITPNM3, PJA2, PKD2, PLD3, PLEKHA5, PLOD1, PLOD2, PLPP6, PLXDC2, PLXNB2, PNKD, PNPLA6, PON2, POP1, PPFIA1, PPM1B, PPP6R1, PRAF2, PREB, PRKACB, PRKAR1A, PROCR, PRPF39, PRRC2C, PSMA1, PSMA2, PSMA5, PSMA6, PSMB1, PSMB7, PSMC2, PSMD1, PSMD11, PSMD12, PSMD13, PSMD14, PSMD3, PSMD6, PSMD7, PSMD8, PSME1, PSME2, PSME3IP1, PSME4, PSMG1, PTBP1, PTK7, PTPN1, PTPRF, PTPRK, PTTG1IP, PYCR2, QPCTL, QSOX1, RAB32, RAB34, RAB5C, RANBP1, RAP1A, RBBP4, RBBP7, RBM25, RBMS2, RBPMS, RCN3, RDH14, RFC3, RFTN1, RHOT1, RHOT2, RIN1, RNF11, RNF126, RNF149, RNF167, RNF181, RNH1, ROBO1, RP2, RPL10, RPL13, RPL13A, RPL21, RPL23, RPL26, RPL28, RPL3, RPL31, RPL34, RPL35, RPL37A, RPL39, RPL7, RPL8, RPL9, RPS11, RPS15A, RPS17, RPS2, RPS24, RPS27A, RPS27L, RPS7, RRAS, RRAS2, RRBP1, RSL1D1, RSU1, RTN4, RUVBL1, S100A16, S100A6, S1PR3, SACM1L, SARS1, SAYSD1, SCAMP2, SCAMP3, SCAMP4, SCCPDH, SCFD1, SCN2A, SDF4, SDHB, SEC16A, SEC22B, SEC61B, SEC62, SEC63, SEPTIN11, SEPTIN9, SERBP1, SERPINE2, SETX, SF3B1, SFRP1, SFT2D1, SFXN3, SH3BP4, SHTN1, SLAIN2, SLC12A4, SLC16A3, SLC25A22, SLC25A6, SLC26A3, SLC27A4, SLC2A1, SLC30A7, SLC30A9, SLC35F6, SLC38A4, SLC67A1, SLC75A1, SLC7A5, SLF2, SNAP23, SNRPB2, SNRPD2, SNX3, SNX7, SOAT1, SORT1, SPARC, SPATS2L, SPNS1, SPTLC1, SPTLC2, SQOR, SRPRA, SRPRB, SRR, SRRM1, SSBP1, SSR4, STIM1, STOM, STOML2, STT3A, STUB1, STX10, STX12, STX4, STX7, SURF1, SUSD6, SYT11, TAF6L, TBC1D15, TBC1D17, TBL2, TBXAS1, TCP11L1, TECR, TGFBI, TGFBR2, TGIF2-RAB5IF, TIMM13, TIMM50, TIMM8A, TM4SF4, TM9SF1, TM9SF2, TM9SF3, TMCO4, TMED10, TMED9, TMEM134, TMEM161A, TMEM165, TMEM175, TMEM200A, TMEM33, TMEM43, TMEM59, TMPO, TMX1, TMX3, TNFRSF10B, TNFRSF10D, TNS3, TOLLIP, TOR1AIP1, TOR1AIP2, TOR4A, TP53I11, TPM2, TPP1, TRAFD1, TRAM1, TRIM32, TRIM65, TRIO, TRPV2, TSHZ3, TSPAN1, TTC38, TUBA1B, TUBGCP6, UBAC2, UBASH3B, UBL4A, UCHL5, UGCG, UGGT2, UNC93B1, UPF1, USO1, USP47, USP9X, VAMP5, VAMP7, VAMP8, VAT1, VEZT, VKORC1, VWA8, WDR77, WLS, WNT5A, WWOX, XPO7, XPOT, YEATS2, YPEL5, YWHAH, ZDHHC17, ZFPL1, ZW10
Column: rstb20190575supp1.xlsx-S1-HT-VIPs-EBV
Caption: Table S1. Description of VIPs

Genes (92): ACAT1, AK4, ALDH18A1, AP1G2, APRT, ARL8B, ATP5F1A, ATP5F1C, ATP5PB, ATP5PO, CBR1, CFL1, CLTC, COPG1, CPS1, DAP3, DIS3, DMGDH, DNAJB4, DUS1L, EIF1AX, ETFB, FAF2, FBXW4, GAPDHS, GLRX3, GMPPB, GNAI3, HSD17B10, HSPA1A, HSPA2, IDH3A, JUP, L3MBTL3, LANCL1, LARS1, LSM12, MARS1, MFN1, MRPS18A, MTHFD1, MYBL1, NDUFS8, NFKBID, NUP155, ODAD2, PFKP, PHGDH, PLOD1, PON2, PRDX4, PRDX5, PSMD9, PTGES, PYCR1, QPCTL, RAB8A, RBCK1, RFC2, RFC3, RFC4, RHOG, RPL7, RPS12, RUVBL1, SAR1B, SDF2, SEC22B, SF3B3, SFXN1, SHMT2, SHROOM3, SLC25A6, SMAD9, SORBS3, SSR2, SSR3, SSR4, TACC1, TARS2, TBC1D4, TFB2M, TMT1A, TSPO, UBA1, UBXN1, UGDH, UGGT1, UGP2, UMPS, VIRMA, ZNF606
Column: rstb20190575supp1.xlsx-S1-HT-VIPs-HBV
Caption: Table S1. Description of VIPs

Genes (13): ACTA2, ACTG2, ATAD3A, DDX28, GDI2, MYO9A, NEFH, RAB10, RPS17, RPS27L, TUBA1A, TUBA1C, USP54
Column: rstb20190575supp1.xlsx-S1-HT-VIPs-HCMV
Caption: Table S1. Description of VIPs

Genes (316): AASDHPPT, ABCD3, ACP1, ACSL3, ACTBL2, ACTG1, AKAP8L, ALDH18A1, AMOT, ANKRD28, ARL8B, ATP2A2, ATP2C1, ATP5F1A, ATP5F1B, ATP6V1A, ATXN10, BAG6, BASP1, BYSL, BZW2, CACYBP, CALU, CAPZA1, CCDC88A, CCT2, CCT4, CCT7, CCT8, CFL1, CHCHD2, CHCHD3, CKAP4, CLASP2, CLEC16A, CLNS1A, CLTC, COG1, COG3, COG5, COG8, COPB1, CSE1L, CWF19L2, CYB5B, CYC1, DCD, DCTN2, DDOST, DERL2, DHCR7, DHX30, DNAJA2, DNAJB4, DNAJC7, DOCK9, DSP, EEF1B2, EFTUD2, EI24, EIF2S1, EIF2S3, EIF3CL, EIF3I, EMC8, ERH, ERMP1, EXOC7, FASTKD4, FKBP7, FKBP8, FLNA, FNDC3B, FRS3, FXR2, GART, GCSH, GGCX, GLRX3, GNAI3, GNG5, GNL3, GOLGA3, H1-3, H2AC20, H2AC25, H2AC6, H2AC7, H2AJ, HADHA, HCCS, HLA-A, HMOX2, HNRNPA1L2, HNRNPH3, HRNR, HSD17B10, HSD17B12, HSPA1A, HSPE1, HUWE1, IFT88, IMP3, IPO8, IPO9, KCTD17, KCTD2, KIF11, KRT1, KRT10, KRT14, KRT16, KRT17, KRT19, KRT2, KRT5, KRT6A, KRT8, KRT9, LACRT, LBR, LCN1, LETM1, LMF2, LPCAT1, LRRC59, LTV1, LUC7L2, MAGED1, MAGED2, MAP3K7, MARCKSL1, MARS1, MIF, MOB1B, MOGS, MRFAP1, MRPL22, MRPS18C, MRS2, MSI2, MTCH2, MYBBP1A, MYCBP, MYL6, MYL6B, NAP1L4, OAT, OBI1, OTUD4, PABPC4, PEF1, PEG10, PFKFB3, PGAM5, PGRMC1, PGRMC2, PHGDH, PIGS, PLEKHG2, PPM1B, PPM1G, PPP2CB, PRKDC, PRPF19, PRPF31, PRR4, PRSS1, PRXL2A, PSMA5, PSMC2, PSMC4, PSMD1, PSMD11, PSMD13, PSMD3, PSMD6, PSMD7, PSME2, PSME3IP1, PTBP1, PTCD1, QKI, RAB5C, RANBP1, RAP2C, RBBP7, RBM10, REEP5, RIOK1, ROCK1, RPL10, RPL10A, RPL13, RPL13A, RPL14, RPL15, RPL19, RPL21, RPL22, RPL23, RPL23A, RPL26, RPL27, RPL27A, RPL28, RPL29, RPL3, RPL30, RPL31, RPL32, RPL34, RPL35, RPL35A, RPL36, RPL36A, RPL37A, RPL38, RPL5, RPL7, RPL7A, RPL8, RPLP0, RPLP1, RPLP2, RPS11, RPS12, RPS15, RPS15A, RPS17, RPS18, RPS20, RPS21, RPS24, RPS26, RPS27A, RPS29, RPS4X, RPS7, RPS9, RRP1, RRP12, RUVBL1, SAAL1, SACM1L, SCAMP3, SCCPDH, SEC61B, SEC63, SERBP1, SF3B1, SF3B3, SHARPIN, SLC16A1, SLC22A7, SLC25A12, SLC25A24, SLC25A3, SLC25A6, SMC4, SMN1, SMN2, SNRPD2, SNRPD3, SNRPN, SPIN1, SPINDOC, SPNS1, SPTAN1, SPTLC1, SRP9, SSBP1, SSR3, SSR4, STRAP, STX18, STXBP3, SUPT16H, TATDN1, TCP1, THOC3, THRAP3, TIMM13, TKT, TM9SF4, TMED10, TMEM109, TMEM161A, TMEM33, TMPO, TMX3, TPI1, TRAM1, TRIM21, TRIP13, TSR1, TUBA1B, TUBB, TUBB2A, TUBB4B, TXN, TXNDC5, UBE2G2, UBE2O, UBE2S, UBL4A, UGT8, VDAC2, WDR18, WDR26, WDR77, WNK1, XPOT, YBX3, ZRANB2, ZW10
Column: rstb20190575supp1.xlsx-S1-HT-VIPs-HCV
Caption: Table S1. Description of VIPs

Genes (536): ABCB10, ABCD3, ACBD5, ACIN1, ACSL3, ACTL6A, AFF1, AFG2B, AGPS, AHCY, AHCYL2, AKAP8L, AMBRA1, ANAPC7, ANKHD1, ANKRD13A, ANP32E, APP, ARFGEF1, ARFGEF2, ARHGEF12, ARRB2, ATAD3A, ATAD3B, ATL3, ATP2A2, ATP2A3, ATP2B1, ATP5F1B, ATP5F1D, ATP5PB, ATP5PD, ATP5PF, ATP5PO, ATP6V1D, ATXN10, ATXN2L, BICD2, BRD2, BRD7, BTAF1, BZW2, C1orf35, CALU, CAND2, CAPN2, CASC3, CBFB, CBX4, CCAR2, CCDC134, CCDC47, CCNB2, CCT8, CDC5L, CDCA7, CDCA7L, CDKN2A, CEP57, CERS2, CHAF1B, CHCHD1, CHD8, CHI3L2, CHIT1, CHP1, CIAO1, CIAO2B, CKAP4, CKMT1B, CLGN, CLN6, CNTNAP1, COLGALT1, COMT, COPB1, COPS8, COX4I1, COX5A, COX6B1, CPSF2, CPSF7, CSDE1, CSTF3, CTNNA3, CTSB, CTSD, CXXC1, CYB5R1, DAGLB, DAP3, DAZAP1, DCAF11, DCAF16, DCAF8, DDA1, DDX18, DDX49, DHCR24, DIAPH1, DIMT1, DMAP1, DNAJB2, DNAJC3, DNAJC7, DNTTIP2, DOHH, DOK1, DPF2, DPP3, DPY19L1, DPY19L3, DSC3, DSP, DYNC1H1, DYNC1I2, DYNC1LI1, EDC4, EDEM3, EEF1E1, EIF2S2, EIF2S3, EIF3G, EIF3I, EIF3K, ELOB, EMC1, EML3, ENDOD1, EPN2, ERGIC1, ERGIC2, ERGIC3, ERH, ERLEC1, ERP44, EVL, EXOSC1, EXOSC10, EXOSC5, EXOSC7, FABP3, FAM133B, FASTKD4, FAU, FBN2, FBXO6, FECH, FLAD1, FLCN, FNIP1, FOSL2, FOXC1, FUT8, FXR1, GAK, GANAB, GATAD2A, GDI1, GEMIN4, GEMIN6, GEMIN7, GIMAP1, GIMAP5, GLG1, GNL3, GOLPH3, GOSR2, GPN1, GPS1, GTF3C4, GTF3C5, GTPBP4, GUSB, H2AC25, H2AJ, H2BC13, H2BC15, H2BC18, H2BC21, H2BC5, H3-3A, H3C4, HADHA, HADHB, HAT1, HBA2, HDDC2, HEATR1, HEBP1, HERC5, HGH1, HK2, HLA-A, HM13, HMGCL, HNRNPA3, HNRNPD, HNRNPDL, HNRNPF, HNRNPH3, HNRNPR, HP1BP3, HSD17B12, HSP90B1, HSPA13, HSPA6, HSPH1, HUWE1, ICAM2, IDH3A, IFT122, IGF2BP2, IGF2BP3, IK, INTS9, IPO9, ISOC2, ITM2B, KIAA2013, KIF21B, KIR3DL1, LARP1, LARS1, LBR, LEMD3, LGALS3BP, LIG3, LIMD1, LIN28B, LMAN2, LRRC47, LSM12, LUC7L3, MAFF, MAGED1, MAGT1, MAPK6, MARS1, MAT2B, MBD3, MCM6, MCRIP2, MED1, MED6, MEMO1, MEPCE, MESD, MFAP1, MITD1, MLLT1, MMAB, MMGT1, MOGS, MPG, MRPL11, MRPL42, MRPS28, MRPS9, MRS2, MTA3, MTCH1, MTCH2, MTHFD2, MTREX, MYBBP1A, MYEF2, MYH10, MYH9, MYL6, MYO1E, NACC1, NAP1L4, NARS1, NARS2, NAT10, NCAPD3, NCOR1, NDUFB10, NDUFS1, NDUFS8, NEDD4L, NEDD8, NEK7, NFU1, NGLY1, NHERF1, NIPBL, NMNAT1, NOP58, NOP9, NOSIP, NOTCH2, NPM3, NRDC, NSD2, NSUN2, NUDC, NUMB, NUP58, NUP85, NUP88, NUP93, NVL, OLA1, ORC5, OS9, OSBPL3, OSBPL6, P4HA2, P4HB, PAXBP1, PDCD11, PDIA5, PDIA6, PDS5A, PDS5B, PELO, PES1, PFKL, PFKP, PGRMC1, PIP4K2A, PIP4P1, PLAA, PLOD1, PLOD2, PLRG1, PNKP, PNN, POLE, POLE3, POLE4, POLR2B, PON2, PPAN, PPM1G, PPP1R12A, PPP2CB, PPP2R2D, PPP2R5E, PRDX4, PREB, PRKCB, PRKCSH, PRKDC, PRPF19, PRPF31, PRPF6, PSMA1, PSMA2, PSMA6, PSMB1, PSMB7, PSMC2, PSMD11, PSMD7, PSPC1, PTCD3, PTGES3, PUM2, PUM3, PURB, RAB3GAP2, RAB5IF, RAB8B, RABGAP1, RAD23B, RANBP1, RANBP6, RANGAP1, RARS1, RBBP4, RBBP6, RBBP7, RBM12, RBM14, RBM17, RBM39, RBM42, RBM7, RER1, RFC2, RHOC, RHOT1, RNF126, RNF213, RNF6, RNF7, RNH1, RPL23, RPL26L1, RPL27, RPL3, RPL32, RPL35A, RPL38, RPP30, RPS12, RPS15A, RPS17, RPS18, RPS2, RPS27A, RPS4X, RPS7, RPS9, RRM2, RTCB, RTN4, RUVBL1, S100A11, SAFB, SARS1, SART1, SCAMP3, SDCCAG8, SDE2, SDF2, SDF2L1, SDF4, SDHA, SEC62, SEH1L, SEL1L, SEPSECS, SERPINH1, SF3A1, SF3A2, SF3A3, SF3B3, SGPL1, SIPA1, SKIC8, SLC25A4, SLC27A4, SLC30A7, SLC4A1AP, SLIRP, SMC4, SMG6, SNRNP40, SNRPC, SNRPG, SNU13, SOX4, SPAG5, SPATS2, SPCS2, SPCS3, SPTA1, SRBD1, SRP14, SRP54, SRP9, SSBP1, SSR4, STOML2, STRAP, STUB1, SUCLA2, SUMF2, SUN1, SUPT16H, TARS1, TBC1D15, TBL3, TCF20, THOC1, THOC6, THRAP3, THUMPD1, TIMM13, TIMM8A, TIMM8B, TMED10, TMED4, TMED9, TMEM11, TMEM160, TMEM192, TMEM38B, TMEM43, TMT1A, TOE1, TOP2A, TOR1A, TOR1AIP2, TPM1, TRIP13, TRMT112, TRMT1L, TRPS1, TSLIG2, TSLIG3A, TSLIG3B, TUBA1A, TUBA1B, TUBA1C, TUBA4A, TUBA8, TUBB2A, TUBB2B, TUBB3, TUBB4A, TUBB4B, TULP3, TXNDC5, TYSND1, U2AF1, UBA1, UBE2O, UBL4A, UBR2, UGGT1, UNC45A, USP39, VAMP8, VDAC2, VIRMA, VKORC1L1, VTI1A, WDR3, WDR36, XPO4, XRN2, YEATS4, ZFP91, ZFR, ZNF207, ZNF384, ZNF512, ZNF579, ZNF638, ZNF668, ZNRD2
Column: rstb20190575supp1.xlsx-S1-HT-VIPs-HIV
Caption: Table S1. Description of VIPs

Paper: PMC7702803 (part 1 of 3)
